Paper: PMC13509601
Source: Rummagene, which extracts columns of genes from supplementary tables. Genes are given as human symbols even where the study used another organism, and not in the table's order.

Column: v1.xml-Table_1-Pathway
Genes (13): HILPDA, FABP6, FABP4, CPT1C, KLF5, REG4, FASN, PNPLA2, SCD, CPT2, ACOX1, PLIN2, LPCAT2

Column: v1.xml-Table_2-Regulator
Genes (9): ITLN1, MED15, GDF15, PLIN2, ACSL1, CD36, SFRP2, BSG, CPT2

Column: v1.xml-Table_2-Target_Molecule
Genes (6): CPT1A, FASN, ACOX1, HILPDA, SREBF1, CPT1C

Column: v1.xml-Table_4-Pathway
Genes (15): ACLY, VSIG4, CD36, GPAT3, SLC27A2, SCD, FABP4, SREBF1, FABP5, HILPDA, GDF15, SLC27A1, FASN, SIRT1, VCP
